Paper: PMC11320197
Source: Rummagene, which extracts columns of genes from supplementary tables. Genes are given as human symbols even where the study used another organism, and not in the table's order.

Column: main.nxml-Table_2-Grade
Genes (5): C4A, C5, C6, F9, PLEKHM1
